Paper: PMC5589951
Source: Rummagene, which extracts columns of genes from supplementary tables. Genes are given as human symbols even where the study used another organism, and not in the table's order.

Column: 41598_2017_Article_11481.nxml--Gene_name
Caption: Ciliary dysfunction is in part observed in chronic rhinosinsusitis5**1**  List of gene probes which are up or down-regulated in hTERT-HNEC transfected with siRNA-p63control vs siRNA-p63CLDN1CLDN4OCLNTJP3 (ZO-3)CGN (Cinglin)KRT7KRT5ELF3IL6
Genes (7): KRT7, CLDN4, IL6, CLDN1, OCLN, ELF3, KRT5
